Source: Rummagene, which extracts columns of genes from supplementary tables. Genes are given as human symbols even where the study used another organism, and not in the table's order.

Genes (1036): AACS, AADAT, ABAT, ABCA1, ABCC11, ABL2, ABLIM3, ABR, ACACA, ACAP3, ACAT1, ACOT4, ACOX2, ACP3, ACP5, ACSM6, ACVR1B, ACY3, ADAM17, ADAMTS12, ADCY3, ADCYAP1, ADIPOR1, ADK, ADORA2A, ADRA2A, ADRA2B, AGER, AGFG1, AGRN, AGT, AGTR1, AGTR2, AICDA, AIF1, AIFM1, AK4, AKAP13, AKAP6, AKR1B15, AKT1, AKTIP, ALDH1A3, ALDOC, AMFR, ANAPC4, ANGPT1, ANKRD17, ANKRD28, ANKZF1, ANLN, ANXA13, ANXA3, AP2A1, APEX1, APH1A, APOB, APOC1, APOD, APOE, APP, ARC, ARF1, ARF6, ARG2, ARHGAP11B, ARHGAP35, ARHGEF15, ARID4B, ARL2, ARL6IP5, ARRB1, ARRB2, ASAH2, ASB9, ATG14, ATM, ATMIN, ATP10B, ATP2A2, ATP2B4, ATP6V0E1, ATP6V1E1, AVIL, B2M, B3GNT9, B4GALT2, BBS5, BCCIP, BCL2, BCL6, BDKRB2, BDNF, BIN1, BIRC3, BLM, BLOC1S2, BMP4, BMP5, BMP7, BMPR2, BRAF, BRCA1, BRCA2, BRDT, BST2, BTG3, BTRC, C1QTNF12, C3, CACNA2D2, CALHM1, CALM2, CALR, CAMK2B, CAMK2D, CAMKMT, CAPRIN1, CARD9, CARMIL2, CASP8, CAT, CAV1, CCDC87, CCN2, CCNE1, CCNI, CCR2, CCR5, CCR7, CD209, CD244, CD2AP, CD300A, CD3E, CD40LG, CD53, CD55, CDC40, CDC42EP4, CDCA5, CDK16, CEMIP, CENPH, CENPU, CEP250, CFAP54, CHEK1, CHGA, CHMP6, CHP1, CHRNA10, CHRNA9, CHRNB2, CHSY1, CIDEA, CKS2, CLEC16A, CLEC4G, CLIC4, CLN3, CLOCK, CNEP1R1, CNGB1, CNOT4, CNOT9, COMMD1, COP1, COPS5, COPS6, CORO1A, CORO1C, COX15, CPT1A, CR1, CR2, CREM, CRHBP, CRHR1, CRHR2, CRIPTO, CRY1, CRY2, CSF1, CSF2, CSNK1E, CST3, CTNNB1, CTR9, CTSV, CTTN, CUBN, CUX2, CXCL10, CXCL16, CXCR3, CXCR5, CYBA, CYBB, CYFIP1, CYGB, CYP11B1, CYP26B1, CYP27A1, CYP27B1, CYP2R1, CYP4F2, DAAM1, DAB2, DAG1, DAND5, DBX1, DCC, DCTN3, DCUN1D5, DDIAS, DDX4, DEPTOR, DERL3, DGKI, DHRS3, DHRS7C, DHX36, DHX9, DLD, DLG1, DLG4, DLL1, DLX2, DLX3, DMD, DMPK, DMRTA2, DNAJC13, DNAJC4, DNM3, DOCK7, DOCK8, DRD3, DRD4, DRD5, DSN1, DUOXA1, DUSP22, DUSP3, DUSP6, DVL1, DYRK1A, DYRK3, E2F8, E4F1, ECD, ECT2, EDN1, EDN2, EDN3, EDNRB, EEF1A1, EEF1A2, EFCAB7, EFEMP1, EFNA4, EFNA5, EFNB3, EGF, EGFR, EGR1, EHD3, EHHADH, EIF4E, ELFN2, EMILIN3, EMP2, EN1, ENDOG, ENTR1, EP300, EPHA3, EPHA7, EPHB1, EPHB2, EPHX1, ERBB3, ERBB4, ERCC2, ERCC6, EREG, ERFE, ERN1, ERO1A, F11R, F2RL1, F2RL3, F5, FABP3, FADD, FADS1, FAM107A, FAM3D, FANCC, FAS, FBF1, FBXO5, FBXW8, FCER1G, FCN2, FES, FEV, FEZF2, FGB, FGF10, FGF13, FGF2, FGF20, FGF21, FGF9, FGG, FHIT, FHOD3, FIBP, FKBP1B, FLT3, FMNL2, FMR1, FOXC1, FOXG1, FOXP2, FOXP3, FYN, G6PD, GABARAPL2, GABPA, GAL, GALNT4, GAPDH, GAS6, GATA1, GATA2, GATA6, GBA1, GBF1, GBX2, GC, GCAT, GCSH, GDF15, GH1, GHR, GHRH, GHRL, GHSR, GIGYF2, GLA, GLCE, GLRB, GMNC, GNAI1, GNAT1, GNL3L, GNPTAB, GOLGA4, GOLGA6B, GPAM, GPC3, GPER1, GPI, GPLD1, GPR37, GPR68, GRB10, GRB2, GREM1, GRID2, GRIN1, GRM5, GSN, GTF2H2, GTSE1, GUCA1A, H1-1, H1-5, H3C2, H4C1, H4C2, HAMP, HAS2, HBD, HCRTR1, HDAC7, HEPH, HES1, HEXIM2, HEYL, HFE, HILPDA, HIP1R, HK1, HMGA1, HMX3, HNRNPA0, HNRNPA2B1, HNRNPU, HOOK2, HOXA2, HOXB2, HOXB7, HPGDS, HRC, HRH1, HRH3, HS3ST3A1, HSD17B10, HSD17B12, HSP90B1, HSPB1, HTR2C, HYAL1, HYDIN, ID1, IDO1, IFI27, IFITM1, IFNA2, IFNA5, IFNE, IGF1, IGFBP1, IGFBP6, IGHMBP2, IKBKB, IL12A, IL12RB1, IL15, IL17F, IL17RA, IL17RE, IL18, IL1B, IL1RAPL1, IL1RN, IL2, IL27, IL6, ILK, INPP5B, INPP5D, INS, INSIG2, INTS3, IRAK3, IREB2, IRF7, IRX3, ISG15, ISYNA1, ITCH, ITGA6, ITPR2, ITPR3, ITSN2, IYD, JAG1, JMJD1C, KAT2A, KCNAB1, KCNJ10, KCNJ11, KCNJ2, KCNK3, KDM5D, KDR, KHDC4, KHDRBS1, KIF4B, KIT, KITLG, KLF12, KLHL22, KMT2D, KNL1, KRT20, KRT36, KRTAP10-7, KRTAP19-5, KYAT3, L3MBTL3, LAMP2, LAMTOR2, LARP1, LARS1, LAT2, LDLRAD4, LGALS1, LGALS9, LGMN, LILRA3, LMOD2, LMOD3, LOXL3, LPAR1, LPAR3, LRRC32, LRRC55, LRRK2, LTBP4, LUM, LUZP1, LYN, LYPLA2, MAFA, MAG, MAP1B, MAP2, MAP2K3, MAP2K6, MAP3K15, MAP3K3, MAP3K7, MAP3K8, MAPK1, MAPK14, MAPKAPK5, MAPRE1, MAVS, MBD4, MBTPS2, MDFIC, MDGA2, ME2, MED1, MED12, MEF2C, MEIOC, MESD, MESP1, METTL16, METTL21C, MGAT3, MICB, MID1, MIF, MINK1, MIPEP, MIXL1, MMP13, MMP9, MRE11, MRPS15, MRPS34, MSH6, MT-ATP8, MT1A, MT1E, MT3, MTBP, MTHFD1L, MTOR, MUL1, MYBPC1, MYC, MYCN, MYLIP, MYOC, MYRIP, MZB1, NAAA, NANOS1, NAT10, NCF4, NCKAP1L, NCR3, NDEL1, NDN, NDUFB8, NDUFS4, NECAB2, NEDD4, NEDD9, NEIL1, NEK2, NEK3, NEK5, NEU1, NEUROD1, NFATC2, NFKBIZ, NFYA, NKX2-5, NKX2-6, NKX2-8, NKX3-1, NKX6-1, NLGN3, NNT, NOS3, NOTCH1, NOTCH2NLA, NOX4, NPFFR2, NPHP4, NPHS1, NPPA, NPPC, NPR1, NPSR1, NPY2R, NR1H4, NR2E1, NRIP1, NSD2, NSF, NSMCE4A, NTF4, NTSR1, NUDT16L1, NUDT2, NUP153, NUP188, NUP214, NUP58, NUP93, NUPR2, NXF2, OASL, OFD1, OPA1, OPRL1, OR10AD1, OR10G8, OR10G9, OR2D3, OR5AR1, OSBPL2, OSR1, OTX1, OXT, P2RX7, P4HB, PACRG, PAGR1, PARD6A, PARK7, PARL, PAX1, PAXIP1, PBK, PC, PCDHAC2, PCDHB11, PCID2, PCK1, PCP2, PDE2A, PDE4D, PDGFB, PDGFRA, PDHB, PDIA3, PDK1, PDP1, PDPK1, PEA15, PELI1, PGAM1, PGAP3, PHACTR2, PHF24, PI4K2B, PID1, PIGY, PIH1D1, PIK3C3, PIK3CG, PIK3R2, PIK3R6, PKD1, PKD1L1, PKM, PKP2, PLCG2, PLEK, PLXNA4, PM20D1, PML, PMPCA, PNMA2, PNP, PNPLA4, PNPLA8, POLR2A, POLR2D, POLR2G, POR, POU3F2, POU3F4, POU4F2, PP2D1, PPARD, PPARG, PPBP, PPIP5K2, PPP1R2, PPP1R3E, PPP2CA, PPP3CB, PPP3CC, PPP6R3, PRAG1, PRDM1, PRDM11, PRDM16, PRDX2, PRDX6, PRICKLE1, PRKAB1, PRKCD, PRKCE, PRKCG, PRKCQ, PRKN, PRMT1, PROM1, PRR5L, PRRC1, PRRT2, PSAP, PSMA4, PSMA8, PSMB2, PSMC2, PSMD10, PSMD3, PSMD7, PSMD9, PSME2, PSMF1, PTCHD3, PTEN, PTH, PTHLH, PTK2, PTK7, PTN, PTPN1, PTPN11, PTPN2, PTPRJ, PTPRM, PTPRN, PUS1, PYCARD, PYHIN1, RAB19, RAB3A, RAB3GAP1, RAB40A, RAB8B, RAC1, RAD51, RAET1L, RAP1A, RARA, RASGEF1B, RASSF2, RB1, RBPJ, RC3H1, RDH10, REG1B, RELA, RELL2, RELN, REST, RETN, RFFL, RGS12, RGS2, RHOC, RICTOR, RIF1, RIOK3, RIPOR2, RNASEL, RNF112, RNF151, RNF168, RNF180, RNF19B, ROCK1, RORA, RPA1, RPL27, RPL34, RPL7A, RPLP0, RPS17, RPS21, RPS3, RPS7, RRAGC, RRP15, RRP1B, RS1, RTN4, RUVBL2, RWDD3, SAMD8, SAMHD1, SAXO6, SCAI, SCARA5, SCIN, SCN11A, SCN1B, SCRIB, SDC1, SDHAF2, SDR16C5, SEC24A, SELENOM, SELENOT, SEM1, SEMA4A, SEMA4C, SEMA5A, SERPINA2, SETD7, SFN, SFRP1, SFRP2, SFTPA2, SH3GLB1, SH3RF2, SHH, SHOX2, SIK2, SIN3B, SIX4, SLAMF8, SLC11A1, SLC12A6, SLC22A2, SLC25A12, SLC25A23, SLC25A30, SLC26A3, SLC26A6, SLC2A3, SLC2A5, SLC36A4, SLC38A11, SLC52A3, SLC6A3, SLC7A3, SLC8A3, SLC9B1, SMAD3, SMAD5, SMARCC1, SMC5, SMCR8, SMOC2, SMURF2, SNAI1, SNAI2, SNAP23, SNCA, SND1, SNRPD1, SNW1, SNX1, SNX25, SNX5, SNX6, SOCS4, SOD1, SORL1, SOX10, SPCS2, SPDL1, SPEN, SPINK2, SPR, SPTBN4, SPTLC3, SREBF1, SRF, SRI, SRPK2, SRPRA, SRPRB, SST, ST8SIA5, STAC3, STARD13, STAT3, STAT5B, STRA8, STXBP1, STXBP4, STXBP5L, SULT1A4, SULT6B1, SUPT20HL2, SUPT6H, SYCP3, SYNM, SYNPO2, SYT1, SYT9, SZT2, TAB3, TACR2, TARBP2, TBC1D21, TBX21, TCERG1, TCF3, TENM2, TET1, TET3, TFAP2B, TFDP2, TFRC, TGFB1, TGFB2, TGFBR2, TH, THBS1, THRSP, TIAM1, TLR4, TLR8, TMBIM6, TMCO6, TMEM115, TMEM178A, TMEM259, TMEM38B, TMEM50B, TMEM59, TMF1, TMIGD2, TMSB4X, TMTC3, TNF, TNFAIP3, TNFAIP8, TNFSF15, TNKS, TNMD, TNNT1, TNNT2, TOPAZ1, TP53, TP53BP1, TP53INP1, TP63, TPH1, TPM1, TPO, TPR, TRAPPC8, TRIAP1, TRIM6, TRIM72, TRIM9, TRMT61B, TRMU, TRPC7, TRPV1, TSC2, TSPO, TTC21B, TTL, TTYH1, TUSC2, TUT4, TWIST1, TYROBP, TYSND1, UBA52, UBB, UBE2A, UBE2Q1, UBE2U, UBE2V2, UBR3, UBXN2B, UGT1A1, UHMK1, UIMC1, UNC5CL, UPF3A, UQCRC2, USP19, UVRAG, VAMP1, VAMP2, VAPB, VASP, VAX1, VCL, VCP, VEGFA, VEGFB, VIP, VPS37A, VPS37C, VPS4A, VPS51, WASHC3, WBP2, WDR1, WDR35, WNK1, WNT1, WNT2B, WNT3A, WNT5A, WNT6, WNT7A, WNT7B, XCL1, XCR1, YWHAQ, ZAP70, ZC3H12A, ZFP36, ZFP36L1, ZFYVE27, ZNF106, ZNF423, ZNF451, ZNF675, ZPR1
Column: bt-30-1-98-supple2.xlsx-GO_BP-Unnamed_111

Genes (1030): AAAS, ABCA1, ABCA12, ACACB, ACADL, ACAT2, ACER3, ACOX3, ACP6, ACR, ACSF3, ACSM3, ACTR5, ACVRL1, ADCY9, ADGRB1, ADGRB3, ADM, ADORA1, ADRA2A, ADRB2, AGAP2, AGER, AGO3, AGT, AGTR2, AHR, AIF1, AKAP6, AKR1B1, AKR1C3, AKT1, AKT2, ALDH1A1, ALDH1A3, ALG6, ALOX15B, ALPL, ANGPTL3, ANKLE2, ANKRD53, ANO6, ANXA6, AP2A1, AP2A2, APC, APOE, AQP1, AR, ARAP2, AREG, ARHGAP44, ARID1A, ARL13B, ARRB2, ASB15, ATAD5, ATF2, ATG14, ATG3, ATOH7, ATOH8, ATP11B, ATP13A2, ATP1A1, ATP6V0B, ATP6V1E2, ATP6V1G3, ATRX, ATXN2L, ATXN3, AURKAIP1, AUTS2, AVPR1A, AZI2, AZIN2, B2M, B3GAT3, BAD, BAG6, BARX1, BAX, BBS2, BCCIP, BCL2, BCL6, BDKRB2, BEND3, BGLAP, BHMT, BIRC5, BLOC1S4, BMERB1, BMF, BMP4, BMP6, BMP7, BMPR1A, BOLL, BRAF, BRDT, BTK, C1QBP, C3AR1, C6orf89, C9orf72, CACNA1D, CACNA1F, CACNG7, CADM4, CALM1, CALM3, CAMK1D, CAMK2D, CAMK4, CAPRIN2, CASP3, CAV1, CBARP, CBFA2T3, CCDC42, CCK, CCL2, CCM2, CCM2L, CCNB1, CCND1, CCNE2, CCNI, CCNK, CCR7, CCS, CCT5, CCT8L2, CD109, CD207, CD3E, CD4, CD55, CD84, CDK1, CDK14, CELA1, CELSR1, CELSR2, CEMIP, CEMP1, CETN2, CHCHD2, CHD5, CHEK2, CHML, CHMP1B, CHMP2A, CHMP4B, CHP1, CHPF, CHRM2, CHRM4, CHRM5, CILP, CIT, CKAP2, CLEC14A, CLN5, CLTA, CLU, CMTM3, CNGA1, CNIH2, CNTN2, COA8, COBL, COL15A1, COMT, COPG1, COPS5, COPS7A, CP, CPEB3, CPLX1, CPT1B, CR2, CREB1, CRLF3, CRTC1, CRX, CRY1, CSF1, CSF1R, CSF3, CSNK1D, CSNK2A1, CSRP3, CST3, CTCF, CTNNA1, CTNNBIP1, CTSH, CUL3, CX3CL1, CXADR, CXCL8, CXCR4, CYCS, CYP11B2, CYP19A1, CYP27B1, CYTH4, DAB2IP, DAD1, DAZ1, DCC, DCLRE1C, DCPS, DDHD2, DDX11, DEFB104A, DEFB114, DEGS1, DGAT2, DHX15, DIS3, DISC1, DISP1, DLG1, DLG4, DLL4, DLX4, DMPK, DMRT1, DMTN, DNAH5, DNAJA1, DNASE1, DPP4, DRD1, DRD4, DSC1, DTX1, DUSP1, DUSP10, DUSP7, DVL1, E2F1, E4F1, EBF2, EDN1, EDN2, EDN3, EDNRA, EDNRB, EEF2, EFNA1, EFNA5, EFNB1, EFR3B, EGFL7, EGR1, EIF2B4, EIF4E1B, EIF4EBP1, ELAC2, ELN, ELOVL2, ELOVL4, ELP2, EMP3, ENO3, ENPEP, ENPP1, ENTR1, ENY2, EPAS1, EPB41L4B, EPHA4, EPHB2, EPHB3, EPHX2, ERFE, ERMN, ERN1, ESR1, ETS1, EXOSC3, EYA1, F2, F3, F8, FABP5, FANCD2, FBP1, FBXL3, FBXO7, FCGR1A, FERMT1, FEZF1, FGA, FGF10, FGF12, FGF20, FGFR1, FGFR2, FGFR4, FGR, FHOD3, FLAD1, FLNA, FMR1, FOXC1, FOXE1, FOXF1, FOXI1, FPR1, FSCN1, FXYD1, G6PC2, G6PD, GADD45G, GAL, GATA2, GATA3, GATA4, GATA6, GATAD1, GBA1, GBA3, GBX2, GCN1, GCSAML, GDF7, GDF9, GDI1, GDNF, GFI1, GH2, GHRHR, GHRL, GINS3, GJB2, GLA, GLI1, GLMN, GLRA1, GNAT2, GNAT3, GNPDA2, GOLGA4, GORASP1, GPI, GPLD1, GPR143, GPR15, GPR21, GPR6, GPRIN1, GPS2, GPX1, GRIA1, GRIN1, GRN, GRPR, GSK3A, GSK3B, GSN, GSTO1, GTF2H3, GUCA1B, H2AX, H3C15, H4C1, H4C4, H4C5, HADHA, HBE1, HCN1, HDAC8, HES1, HES5, HGF, HGS, HHEX, HK2, HLA-DQB1, HMGA1, HMGB1, HNRNPA3, HNRNPD, HOXB3, HOXB8, HOXC11, HP1BP3, HPCA, HS3ST2, HSD17B10, HSD17B7, HSF1, HSP90AB1, HSPA1L, HSPA2, HSPB6, HSPBP1, HTATIP2, HTT, ICA1, ID2, IFITM1, IFNA1, IFNA2, IFNA6, IFNB1, IFNG, IFRD1, IFT43, IFT54, IFT80, IFT81, IGF2, IHH, IL12B, IL15, IL18, IL1B, IL2, IL23A, IL23R, IL31RA, IL4, IL4R, IL6, ILDR1, IMPACT, INCENP, INHA, INPP5D, INPP5F, INPP5K, INPPL1, INS, INSR, INTS13, INTU, IPO4, IRAK1, IRAK3, IRF3, IRS2, ISL1, ITGA2, ITGA8, ITGB1BP1, ITPR2, ITPR3, JAK2, JKAMP, JPH3, JTB, KANK1, KAT2A, KCNC2, KCNJ3, KCNK18, KCNMA1, KCNQ4, KCNS1, KCTD7, KDM1A, KERA, KIF14, KITLG, KMT2E, KPNA7, KRAS, KRT23, KRT75, KRTAP10-9, KRTAP13-4, KRTAP19-6, LACRT, LALBA, LAMTOR4, LAT, LCP1, LDB1, LDB3, LDHA, LEF1, LEP, LGALS3, LGI4, LIF, LILRA2, LIPJ, LMNA, LMTK2, LPL, LRP1, LRRK2, LTA, LYN, MADCAM1, MAML1, MAP2, MAP2K6, MAP3K12, MAP3K13, MAP3K8, MAP4K2, MAP4K5, MAPDA, MAPK15, MAPK3, MAPK7, MAPK8IP2, MAPKAPK5, MAPRE2, MARVELD3, MATN1, MAVS, MBD2, MBD3L2, MBP, MCF2, MDM2, MECP2, MED1, MEOX2, MFN1, MFN2, MIA2, MIB2, MIER1, MIF, MKLN1, MLH1, MLXIPL, MME, MOCS1, MORF4L2, MPV17L, MRPL39, MRPS11, MSH3, MSTN, MSX1, MSX2, MT1B, MT1F, MTCL2, MTHFD1, MTLN, MTNR1B, MTOR, MUC15, MVD, MYBPC2, MYC, MYH9, MYLK2, MYO1C, MYRF, MYSM1, NAA30, NADK, NBN, NDFIP2, NDST2, NDUFA12, NDUFB9, NDUFS5, NEK10, NEU2, NEURL1, NF1, NFAM1, NFATC4, NFKBID, NFYB, NGF, NGFR, NIPAL1, NKD2, NKX1-1, NKX2-2, NLRC5, NLRP9, NME2, NMT1, NOBOX, NOD2, NODAL, NOG, NOP10, NOP2, NOTCH1, NOTCH2, NPFFR2, NPPC, NPR1, NPR2, NR1I2, NR2F6, NR4A2, NRIP1, NRP1, NSD2, NSUN5, NTF3, NTF4, NUDT10, NUDT14, NUDT18, NUMA1, NUPR1, OAZ1, OBSL1, ODF2L, OR10A7, OR10G9, OR10S1, OR2D2, OR56A4, OR56B4, OR8B12, ORC1, OTUD7A, OXSR1, OXTR, P2RX1, P2RX7, P2RY1, PAFAH1B1, PAK1, PALB2, PANX3, PARK7, PAWR, PAX2, PAX8, PBK, PCDHAC1, PCDHB10, PCK1, PCSK4, PCSK5, PDCD4, PDE12, PDE3A, PDE4B, PDE6B, PDGFB, PDGFD, PDGFRA, PDGFRB, PDK1, PDK2, PDPK1, PDZD8, PDZK1, PECAM1, PFN1, PFN4, PGAM2, PGF, PGLYRP4, PHB2, PHLDA2, PI4K2A, PI4KA, PIH1D1, PIK3CA, PIK3R1, PIPOX, PIWIL2, PKD1, PKD2, PLA2G4F, PLA2G6, PLCG2, PLCL2, PLD2, PLEKHJ1, PLIN2, PLK3, PLPP4, PLXNA3, PNP, POFUT2, POLN, POLR2H, POPDC2, POU4F1, POU4F2, PPARG, PPARGC1A, PPFIA3, PPM1L, PPP1CA, PPP1R26, PPP1R3C, PPP1R9A, PPP2R1A, PPP2R5A, PPP3CA, PRDX1, PRDX2, PRDX5, PREPL, PRF1, PRKAB2, PRKACA, PRKCD, PRKCE, PRKD1, PRKD2, PRKDC, PRKN, PROX1, PRR7, PSEN1, PSMA5, PSMA8, PSMB3, PSMC3, PSMD10, PSMD4, PSMD8, PTCH1, PTEN, PTGDS, PTH1R, PTK2B, PTPN22, PTPN23, PTPN6, PTPRD, PTPRN2, PUM1, PYCARD, PYDC1, QPRT, QSOX1, RAB11A, RAB18, RAB3B, RAB3GAP1, RAB6C, RAB7A, RABGEF1, RAD21L1, RAD51C, RALA, RANGRF, RAP1B, RAPGEF1, RAX, RBM27, RBM42, RBPJ, RC3H1, RC3H2, REG3G, RESF1, REST, RETN, RFLNA, RFLNB, RGCC, RGN, RGS13, RGS2, RGS4, RHBDF2, RHOA, RHOV, RIMKLA, RIPK2, RIPK3, RMI1, RNF185, RNF207, RNF4, ROCK2, ROPN1B, RORA, RPA2, RPGRIP1L, RPL30, RPL35A, RPL8, RPLP1, RPS19, RPS23, RPS27A, RPS3, RPS6KA5, RPS7, RRP8, RSL1D1, RTEL1, RTL10, RTN4, RTRAF, RUFY3, RUNX1, RUNX2, RXRA, S1PR1, SAMD8, SAMHD1, SAR1B, SAT1, SBDS, SCFD1, SCN2B, SCO2, SCRIB, SDK1, SDR16C5, SECISBP2, SELENOT, SELL, SERPINE1, SESN1, SETD1A, SETDB2, SFI1, SFRP1, SGCZ, SH3BP1, SH3GL2, SH3PXD2B, SHC1, SHH, SHLD1, SIN3A, SIRT1, SIX3, SIX6, SKIL, SLBP, SLC12A5, SLC13A5, SLC15A4, SLC25A20, SLC2A13, SLC2A4, SLC30A1, SLC33A1, SLC38A11, SLC4A3, SLC60A2, SLC6A17, SLC7A9, SLC8B1, SLC9A1, SLIT2, SLITRK1, SMAD1, SMAD3, SMAD4, SMAD6, SMARCA1, SMARCB1, SMARCC1, SMARCC2, SMO, SMPDL3B, SNAI1, SNCA, SNF8, SNRPD2, SNX11, SNX2, SNX27, SON, SOX9, SPARC, SPEM1, SPINT1, SPINT4, SPIRE2, SPR, SPTBN5, SPTLC2, SREBF2, SRP9, SRPK1, SRSF6, SSH1, SSR3, SSTR5, STAR, STAT3, STAT6, STATH, STK33, STRA6, STRAP, STX1A, STXBP2, SUB1, SULT1A3, SUMO1, SUPT5H, SUPT6H, SUV39H2, SYT1, SYT10, SYT12, SYT17, SYT4, SYT7, SYT9, SZT2, TAC1, TADA2A, TAFA3, TAL1, TBCD, TCP1, TCTN2, TENT4B, TERB2, TERF1, TGFB1, TGFB3, THOC1, THRA, THUMPD2, THY1, TIRAP, TKFC, TMC6, TMED2, TMEFF2, TMEM102, TMEM14C, TMEM161A, TMIE, TMOD4, TMPRSS2, TMSB4X, TNF, TNFAIP1, TNFAIP3, TNFRSF4, TNFSF15, TNNT2, TNNT3, TOP2A, TP53, TP63, TP73, TPPP2, TPTE2, TRAF2, TRAF6, TREX1, TRH, TRIB2, TRIM37, TRIM58, TRIM6, TRIM68, TRIP11, TRPC5, TRPV1, TSC1, TTK, TUBB8, TULP3, TWF2, TWSG1, TXN, TYRO3, U2SURP, UBC, UBE2B, UBE2J1, UBE2K, UBQLN1, UBXN2B, UCN, UCN3, UGT1A1, UGT2B28, ULK2, UMOD, UMPS, UNC13A, UPRT, USP7, VAMP2, VAPA, VAPB, VDR, VEGFA, VEGFC, VHL, VIL1, VIT, VPREB3, VRK1, VRK3, VSIG4, VSTM2L, WASHC2C, WDR73, WFDC1, WFDC10A, WIPF2, WNK1, WNK4, WNT10B, WNT4, WNT5A, WWP1, XBP1, XIAP, YWHAB, ZBTB16, ZBTB40, ZBTB7A, ZFP36L2, ZNF513, ZNF593, ZNF653, ZNF830, ZP3
Column: bt-30-1-98-supple2.xlsx-GO_BP-Unnamed_112

Genes (1043): AAK1, ABAT, ABCB1, ABHD17B, ABHD3, ABHD4, ABL1, ABL2, ABR, ABRAXAS2, ACACA, ACAP2, ACD, ACOD1, ACSL1, ACTA2, ACVR1B, ACVRL1, ACY1, ADAMTS7, ADCY5, ADCY7, ADCYAP1, ADGRB1, ADGRG1, ADIPOQ, ADIPOR1, ADORA2A, ADORA2B, ADRA2C, ADTRP, AGBL1, AGER, AGO4, AGT, AGTR1, AHI1, AHSG, AIFM2, AKT1, ALKBH4, AMBP, AMH, ANGPT4, ANGPTL3, ANK3, ANKRD2, ANO4, ANO6, ANO8, ANOS1, ANXA1, APC, APEH, APEX1, APLNR, APOA1, APOA4, APOBEC1, APOC2, APOD, APOE, APOOL, APPL1, AQP1, AR, ARAP1, ARF6, ARHGAP35, ARHGAP36, ARHGDIA, ARHGEF16, ARHGEF37, ARID4B, ARL2, ARPIN, ARRB2, ARVCF, ASB14, ASH1L, ASTL, ASXL1, ATF1, ATOH8, ATP11A, ATP11C, ATP1A2, ATP5IF1, ATP6V0D1, ATP6V0E2, ATP6V1A, ATP6V1G2, ATP7A, ATR, AURKA, AUTS2, AXIN1, AZIN2, B4GALT1, BAD, BANF1, BBS4, BCL2, BCL2L1, BHMT, BIRC2, BLM, BMP10, BMP15, BMP2, BMP4, BMPR1A, BMPR1B, BMPR2, BRK1, BST1, C4A, C9orf72, CA9, CACNB3, CACNG4, CALM1, CALM2, CALR, CAMK2G, CARD11, CARD8, CASP1, CASP8, CAT, CATSPER3, CAV1, CBFB, CBX3, CBX8, CCDC22, CCDC40, CCL19, CCL3, CCNB1, CCT5, CCT6B, CD200, CD200R1, CD244, CD274, CD300A, CD320, CD55, CD74, CDC42, CDC42EP1, CDH1, CDK1, CDK5R1, CDKL5, CEACAM1, CELA1, CEP63, CER1, CFAP20, CFC1, CFL1, CFLAR, CGB1, CGRRF1, CHMP1B, CHN1, CHRM1, CHRM5, CHRNA7, CHRNB3, CHST1, CKB, CLASP2, CLEC16A, CLEC4A, CLEC6A, CLTC, CLU, CMKLR1, CMTR2, CNGA2, CNIH2, CNOT10, CNOT6, COL1A1, COMMD1, COPS5, COPS8, COQ9, COX5B, COX7A2L, CPLX2, CPLX3, CPNE9, CPOX, CPSF3, CPT2, CPTP, CRAT, CREB1, CREBBP, CRH, CRK, CRY1, CRY2, CRYAB, CSF1, CSF1R, CSK, CSMD3, CSN2, CSNK2A2, CSTB, CTAGE15, CTLA4, CTNNA1, CTNNB1, CTSS, CTSZ, CTTN, CUL4A, CX3CL1, CXADR, CXCR2, CXCR3, CXXC1, CYBA, CYFIP1, CYP51A1, CYRIB, DAB1, DAB2IP, DACT1, DAG1, DAZL, DBF4, DBNL, DCK, DCLK1, DCLRE1C, DCT, DCTN3, DDHD2, DDIT4, DDOST, DDRGK1, DDX19B, DDX60, DEF8, DEFB103B, DEGS2, DERPC, DESI2, DGKB, DHX30, DIAPH1, DKKL1, DLL1, DLL4, DLX5, DMRT1, DMTN, DNAH11, DNAH8, DNAJB11, DNAJB13, DNAJC19, DNASE1L3, DNM2, DOCK3, DOCK8, DRD1, DRD5, DROSHA, DSC2, DTX3L, DUOX2, DUSP10, DUSP19, DUSP3, DUSP8, DVL2, DYSF, E2F1, E2F3, E2F4, ECT2, EDN3, EDNRA, EDNRB, EFNA1, EFNA5, EFNB1, EFNB2, EGFR, EGR3, EHMT1, EHMT2, EID2B, EIF2AK3, EIF2AK4, EIF2B1, EIF2B2, EIF4EBP2, EIF5A2, EIF5AL1, ELANE, ELK1, ELP3, EMD, EML1, ENDOG, ENSA, EPAS1, EPB42, EPHA10, EPHA4, EPHA5, EPHB1, EPHX2, EPS8, ERCC3, ERN1, ERP29, ESD, ETV2, EVPL, EXOSC5, EZH2, F11R, F13A1, F2RL1, FAM107A, FANCE, FAR2, FARP2, FBN1, FBP1, FBXO2, FBXO39, FBXW7, FBXW8, FCER1G, FGA, FGB, FGF13, FGF21, FGFBP1, FGFR2, FGFR3, FGG, FKBP1B, FLG, FLI1, FLT3LG, FLVCR1, FNTA, FOXE1, FOXP1, FOXP3, FPR2, FRG1, FSCN1, FXR1, FXYD3, FYN, FZD3, FZD5, G0S2, G6PC3, GAL, GAS6, GATA1, GATA3, GATA5, GATA6, GHR, GHRH, GHRL, GIP, GIT1, GJA8, GJB2, GLDN, GML, GMNN, GNAO1, GNAZ, GNPTAB, GOLGA2, GPC3, GPER1, GPR55, GPT, GREM1, GRIN1, GRK4, GRM6, GSK3A, GSK3B, GSS, GTF2H4, GUCY2F, H4C13, H4C4, H4C6, HAAO, HACD2, HADHB, HBG1, HCAR2, HDAC1, HDAC9, HEBP2, HEY2, HHIP, HHLA2, HIF1A, HIPK1, HLA-E, HLA-G, HMGA2, HMGCR, HMSD, HNRNPA1, HNRNPU, HOXB4, HOXC4, HOXD11, HPCA, HS3ST1, HSD17B2, HTR2A, HTRA2, HYAL2, ICE1, ID1, ID3, IFNA2, IFNA7, IFNB1, IFNE, IFNLR1, IFT56, IGF1, IGF1R, IGFBP2, IHH, IHO1, IL10, IL15, IL2, IL23A, IL24, IL2RA, IL36G, IL5, IL6R, IL7R, ILDR2, ILF3, ILK, IMPA1, ING2, INHBA, INPP5F, INPPL1, INS, INSIG2, IRAK1, IRAK2, IRS1, ISL1, ITGA5, ITGA8, ITGB1BP1, JAK2, JAK3, JDP2, JUP, KALRN, KANK3, KARS1, KCNIP3, KCNJ4, KCNMB1, KCNMB4, KCNS2, KDM1A, KDM3A, KDM4A, KIF17, KL, KLF4, KLK13, KMT2C, KRT18, KRT25, KRTAP10-1, KRTAP19-7, L1CAM, LAMA5, LAMB1, LAMP2, LAMP3, LAMTOR3, LARP1, LARS2, LCN1, LDLRAP1, LEP, LEPR, LHB, LHX6, LIN28A, LMOD3, LPAR1, LPIN1, LRP1, LRRC26, LRRK2, LSS, LTK, LYN, LYPD1, MAG, MAGEA3, MAGI2, MAJIN, MALT1, MAP1LC3B2, MAP1S, MAP2K1, MAP2K3, MAP2K7, MAP3K20, MAP4K1, MAP6, MAPK1, MAPK14, MAPK9, MAPT, MASTL, MATN2, MBIP, MBL2, MCAT, MCOLN2, MDH1, MDM2, MDM4, MECP2, MEF2C, METAP1, METAP2, METTL16, MID2, MIF, MINAR1, MMP12, MMP14, MNDA, MOCS2, MPC2, MPV17L, MRPS21, MRPS9, MSX2, MT1E, MT1G, MTBP, MTHFR, MUS81, MVK, MYADM, MYBPC3, MYH6, NAA50, NAA60, NAIP, NANOGP8, NAPEPLD, NCBP1, NCK1, NCOR2, NCR3, NCSTN, NDNF, NDRG3, NDUFB10, NDUFS6, NEDD4L, NELFE, NEU4, NEURL1, NF1, NF2, NFYC, NKAP, NKX3-1, NKX6-1, NLGN1, NLRP7, NMB, NNT, NOG, NOL8, NOTCH1, NOX4, NPHP4, NPR1, NPR3, NPY5R, NR0B2, NR1H2, NR5A2, NRG1, NRROS, NSUN2, NT5E, NTRK1, NTRK2, NTSR1, NUBP1, NUCKS1, NUDT12, NUDT19, NUMB, NUP107, NUP160, NUP205, NUP37, NUP43, NUP58, OAZ2, ODF4, ONECUT1, OPA1, OPHN1, OR10S1, OR4K14, OR52W1, OR56A1, OR56A5, OR6T1, OR8G5, OSBPL8, OSR1, OTOP1, OTUD4, OVGP1, OVOL1, P2RX3, P2RY12, P2RY2, P2RY4, P2RY6, PABPN1, PADI2, PAF1, PAK1, PAK2, PARP1, PARPBP, PARVB, PAX1, PAX4, PAXIP1, PCDHA13, PCDHB9, PCNT, PDCD5, PDCL3, PDE4D, PDGFRA, PDGFRB, PDK2, PDK3, PDPR, PDX1, PELI1, PER2, PEX19, PEX2, PEX26, PFAS, PGK1, PGLYRP1, PGLYRP2, PGR, PHACTR4, PHB2, PHIP, PI4KB, PIGP, PIGS, PIK3C2A, PIK3CB, PIK3R1, PIK3R2, PIM1, PIM2, PIP4P2, PIP5K1A, PITX1, PKD1L3, PKD2, PLA2G2D, PLD6, PLK5, PLPP1, PLPP3, PLPPR5, PLSCR1, PLXNA3, PML, PNKD, PNP, PNPLA2, PNPT1, POLR2I, POLR3GL, POMT2, POPDC1, POPDC3, POU4F1, POU4F2, PPARD, PPARG, PPARGC1A, PPARGC1B, PPAT, PPM1E, PPM1J, PPP1CA, PPP1R15A, PPP1R26, PPP1R3F, PPP1R7, PPP2R2D, PPP3CB, PPP3CC, PPT1, PPWD1, PRDM16, PRDX5, PRDX6, PRKCQ, PRKCZ, PRKG1, PRKN, PRLH, PRM3, PROC, PRSS37, PSMA1, PSMA6, PSMB4, PSMC4, PSMD11, PSMD5, PSMD6, PSMD9, PSME4, PTAFR, PTCD2, PTEN, PTGIS, PTGS2, PTK2, PTK2B, PTPN11, PTPN22, PTPN6, PTPRS, PTTG1, PYCARD, PYDC2, PYM1, RAB11FIP2, RAB21, RAB38, RAB7A, RAB8B, RAB9A, RAC3, RAD51B, RAF1, RALB, RAP1A, RAPH1, RARA, RBM24, RBPJL, RDH8, REL, RELL2, RGCC, RGN, RGS16, RGS3, RGS4, RHOQ, RHOXF1, RIMS2, RNF152, RNF157, RNF217, RNF5, RNF6, ROPN1, RPA3, RPL27A, RPL37, RPL9, RPLP2, RPS21, RPS24, RPS27L, RPTOR, RRAGD, RTN4, RTN4R, RUNX1, RUNX3, RUVBL2, S100A8, SALL4, SAV1, SCLT1, SCN4B, SCN5A, SCX, SDC1, SDF2L1, SDSL, SEC62, SELENOS, SEMA3E, SENP3, SESN2, SESN3, SETD3, SF1, SFRP2, SH3RF3, SHROOM3, SIN3A, SIRT1, SIRT2, SIX3, SKI, SLAMF1, SLC16A14, SLC19A3, SLC22A16, SLC25A22, SLC26A11, SLC26A3, SLC2A5, SLC2A8, SLC30A2, SLC38A2, SLC46A1, SLC4A2, SLC51A, SLC9A2, SLC9B1, SLN, SMAD2, SMAD7, SMARCA2, SMARCA4, SMARCD1, SMCR8, SMO, SMPD2, SMPD3, SMURF2, SNAP29, SNCA, SNF8, SNRPD3, SNX12, SNX19, SNX9, SOCS4, SOD1, SORL1, SOX15, SOX4, SOX9, SP3, SPACA3, SPAST, SPICE1, SPIDR, SPRED1, SPTBN4, SPTLC1, SPTY2D1, SRARP, SRD5A1, SRF, STAM, STAP2, STAT5B, STK38, STK39, STK4, STX1B, STX3, STXBP3, SUFU, SULT4A1, SUMO1, SUPT6H, SUPV3L1, SYCP1, SYF2, SYN1, SYT4, SYT5, TAC1, TAF7, TAL1, TARBP2, TBC1D30, TBC1D32, TBX21, TCAP, TCTA, TEKT4, TENT2, TERF2, TESC, TEX14, TFRC, TGFA, TGFB2, TGFBR1, TGM5, TH, THRB, THY1, TM7SF3, TMBIM6, TMEFF2, TMEM59, TMOD1, TMOD2, TMOD3, TNF, TNFAIP3, TNFSF4, TNIK, TNNT3, TNP1, TOMM20, TOP2B, TOPAZ1, TOR1A, TP63, TPCN2, TPD52, TPM1, TRAF6, TRAK1, TRIM27, TRIM32, TRIM33, TRIM5, TRIM54, TRIM62, TRIM67, TRIM71, TRIO, TRIP6, TRMT2A, TRPC1, TRPC6, TRPM2, TRPV4, TSC1, TSEN2, TSPAN6, TTBK2, TUFM, TWF1, TWIST1, TXNRD1, TYW1, UBE2J2, UBE2N, UCN, UMOD, UQCRHL, USF1, USF2, USP22, USP9X, UXT, VAMP2, VAMP3, VCAM1, VCP, VEGFA, VEGFB, VPS16, VPS33A, VPS35, VPS53, VPS72, VSIG4, WAS, WDR35, WEE1, WFDC6, WLS, WNK2, WNK3, WNT2, WNT5A, WNT7A, WTIP, WWP2, XBP1, YTHDF2, YTHDF3, YWHAB, YWHAE, YWHAZ, ZAP70, ZBTB7A, ZDHHC22, ZFAND2A, ZFPM1, ZNF22, ZNF639, ZP3, ZP4
Column: bt-30-1-98-supple2.xlsx-GO_BP-Unnamed_113

Paper: PMC8724844 (part 53 of 138)
